Paper: PMC12345918
Gene lists read by software from the paper's tables and supplementary files (Rummagene). Names were converted to human gene symbols, whatever the organism studied; row order is not kept.

Column: CTS-18-e70303.nxml-TABLE_1-Gene
Genes (6): CYP2C19 CYP2C9 CYP2D6 CYP3A4 SLCO1B1 VKORC1
